Paper: PMC10654300
Source: Rummagene, which extracts columns of genes from supplementary tables. Genes are given as human symbols even where the study used another organism, and not in the table's order.

Column: 43141_2023_594_MOESM3_ESM.xlsx-Sheet1-Supplementary_Table_3_100_correlated_genes_with_SMYD2_by_combining_all_TCGA_tumor_expression_data
Caption: 100 correlated genes with SMYD2 by combining all TCGA tumor expression data (Supplementary Table **3**)  Additional file 3: Supplementary Table 3. 100 correlated genes with SMYD2 by combining all TCGA tumor expression data
Genes (98): ABCB10 ACLY AIDA ANGEL2 ANP32E ARSB ARSK BIVM BLOC1S5 BNIP3 C5orf15 CANX CCNY CDC73 CDCA2 CDK18 CEP170 CGREF1 CHML CLIC4 CNDP2 CNIH4 COX20 CPPED1 CPQ CRYZ CYREN DARS1 DCUN1D4 DDX59 DESI2 DISC1 DPP4 EGLN1 EIF2D ENPEP EPRS1 FASTKD3 FBXL5 GAS2L3 GNPAT GPHRB HS1BP3 IAH1 IARS2 INSIG2 ISCA1 IVNS1ABP KANSL1L KIFAP3 LRRC40 LTAP1 LYPLAL1 MCFD2 MTR NIT2 NSL1 NTPCR PDK1 PFKP PGK1 POFUT4 PREB RAB29 RAB4A RAP2A RBM34 RDX RHOBTB1 RIT1 RNF187 RPS6KC1 RRP15 RSU1 SAP30 SDE2 SH3BP5L SLC39A1 SLC41A1 SWT1 TAF5L TATDN3 TBCA TBCE TEX30 TIMM17A TMCC1 TMEM81 TMEM9 TOMM20 TRMT1L UBA5 UBE2Q1 UCHL5 UTP25 VPS54 WDR41 ZC3HC1
